Paper: PMC6889803
Source: Rummagene, which extracts columns of genes from supplementary tables. Genes are given as human symbols even where the study used another organism, and not in the table's order.

Column: v1.xml-Table_1-Unnamed_0
Genes (18): HDAC1, HDAC10, HDAC11, HDAC2, HDAC3, HDAC4, HDAC5, HDAC6, HDAC7, HDAC8, HDAC9, SIRT1, SIRT2, SIRT3, SIRT4, SIRT5, SIRT6, SIRT7
